Paper: PMC10764361 (part 1 of 2)
Source: Rummagene, which extracts columns of genes from supplementary tables. Genes are given as human symbols even where the study used another organism, and not in the table's order.

Column: 41467_2023_44427_MOESM5_ESM.xlsx-Figure_3B-Unnamed_3; 41467_2023_44427_MOESM5_ESM.xlsx-Figure_3E-Unnamed_2; 41467_2023_44427_MOESM5_ESM.xlsx-Figure_3E-Unnamed_5; 41467_2023_44427_MOESM5_ESM.xlsx-Figure_3F-H-Unnamed_6
Caption: Source data
Genes (6): C2, C3, C4A, C5, C6, C7

Column: 41467_2023_44427_MOESM5_ESM.xlsx-Figure_3C-Unnamed_1
Caption: Source data
Genes (814): ABLIM1, ACBD3, ACKR3, ACSL4, ACTA2, ADAM15, ADAM19, ADAM23, ADAM32, ADAMTS1, ADAMTS18, ADAMTS6, ADAMTS9, ADD3, ADGRF5, ADGRL4, ADIRF, ADK, ADRM1, AEBP2, AEN, AFAP1L1, AFF1, AGAP1, AGO3, AHNAK2, AKR1B1, AKT3, ALDH7A1, AMPD3, ANGPT2, ANKRA2, ANKRD1, ANKRD17, ANKRD28, ANKRD50, ANKS1A, ANKUB1, ANO10, ANO2, ANPEP, AOPEP, APBB2, APOBEC3C, AQP1, ARB2A, ARHGAP22, ARHGAP24, ARHGAP26, ARHGAP31, ARHGEF28, ARHGEF3, ARHGEF7, ARID1B, ARIH1, ARL15, ARL4A, ARL4C, ARL6IP1, ASAP1, ASCC3, ASH1L, ASPM, ATAD2B, ATF3, ATG7, ATP11A, ATP13A3, ATP1B1, ATP5MF, ATP6V0B, ATP6V0D1, ATP6V1D, ATP6V1E1, ATP8B1, ATP9B, ATXN1, AURKB, AXL, B4GALT5, BAALC, BABAM2, BASP1, BAZ2B, BBC3, BBS9, BCL2L1, BCL6B, BGN, BICD1, BIN3, BIRC5, BIRC6, BLOC1S2, BLVRB, BMERB1, BMP2, BMP6, BMPR2, BNC2, BST2, BTBD9, C12orf75, C2CD4B, C9, CADPS2, CALCRL, CALM1, CAMK2D, CAPN2, CBLB, CCDC138, CCDC51, CCL2, CCN2, CCNA2, CCNB1, CCNB2, CCND1, CCSER1, CD34, CD44, CD55, CD9, CD93, CDC14A, CDC20, CDC42BPA, CDC42EP3, CDC42SE2, CDH13, CDH2, CDK1, CDKAL1, CDKL1, CDKN1A, CDKN3, CEBPD, CENPE, CENPF, CENPW, CEP112, CEP55, CERT1, CFAP54, CHN1, CKS1B, CKS2, CLASP1, CLDN11, CLDN5, CLIC4, CLIP4, CLU, CMIP, CNKSR3, CNTNAP3, CNTNAP3B, COA6, COL13A1, COL18A1, COL4A1, COL4A2, COLEC12, COP1, CPLANE1, CPNE5, CRIM1, CRY1, CSGALNACT1, CSGALNACT2, CTSL, CXCL1, CXCL2, CXCL3, CXCR4, DACH1, DAPK1, DCBLD2, DDAH1, DDB2, DDIT3, DDR2, DDX10, DDX60L, DEF8, DENND4A, DEPP1, DGKH, DIAPH2, DIAPH3, DIPK2B, DISC1, DKK1, DLC1, DLG1, DLGAP5, DNAAF9, DNAJB14, DNHD1, DOCK1, DOCK10, DOCK4, DOCK6, DOCK9, DPYD, DRAP1, DRC8, DTYMK, DUSP1, DUSP14, DUSP23, DYRK1A, DYSF, ECI2, EDN1, EFHD2, EFNA5, EGR1, EHBP1, EI24, EIF2AK3, EIF2B2, EIF4G3, EIF5A, ELF1, ELF2, ELK3, ELMO1, EMCN, EMP3, ENO1, EPB41L4A, ERC1, ERC2, ERG, ERI2, ESM1, ETS1, ETS2, ETV6, EXOC4, EXOC6, EXOC6B, EXT1, EZR, FADS1, FAM120B, FAM162A, FARP2, FAT4, FBN1, FBN2, FBXL17, FBXL18, FBXL5, FBXL7, FBXO22, FCGRT, FCHO2, FCHSD2, FDXR, FER, FHIT, FLI1, FLRT2, FLT1, FMNL2, FNBP1, FNDC3B, FOS, FOSB, FOXO1, FOXP1, FRMD4A, FRMD4B, FRMD5, FRYL, FSCN1, G6PD, GAB1, GADD45A, GADD45GIP1, GALNT15, GAS2L3, GASK1B, GBE1, GCLM, GDF15, GGH, GHITM, GIMAP1, GIMAP4, GIMAP8, GLIS3, GLS, GMDS, GMFG, GNA14, GNAQ, GPC5, GPHN, GRB10, GRK5, GSK3B, GSN, GSTO2, GTSE1, H2AZ1, H2AZ2, HDAC4, HDAC8, HECTD4, HECW2, HERC1, HHIP, HIF3A, HIP1, HIVEP1, HIVEP2, HLA-A, HLA-B, HMBOX1, HMCN1, HMGA1, HMGA2, HMGB1, HMGB2, HMGB3, HMGN2, HMMR, HMOX1, HRAS, HSPA9, HSPG2, HYAL2, HYCC1, ICAM1, IER3, IFI27, IGFBP4, IL1RAPL1, IL32, IL33, IL33R, IL34, IMMP2L, INHBA, INPP5D, INTS6, INVS, IQCJ-SCHIP1, IQCN, ISCU, ITFG1, ITGA6, ITGAV, ITPKB, ITPR2, JAM3, JARID2, JMJD1C, JPT1, JUNB, KALRN, KANSL1, KAT6A, KCNB1, KCTD12, KDM3B, KDR, KIF20B, KIT, KLF7, KLHL20, KLRD1, KMT2C, KMT2E, KNSTRN, KPNA2, LAMC1, LCORL, LDB2, LDHC, LHFPL2, LHFPL6, LIMCH1, LMBR1, LOX, LPP, LRBA, LRCH1, LRCH3, LRIG3, LRMDA, LRRC1, LRRC23, LRRC8B, LSM5, LXN, LYVE1, MAD2L1, MAGI1, MAGI2, MAML2, MAML3, MAP2, MAP4K3, MAPK8, MARCHF3, MARCKSL1, MAST4, MBD5, MBNL1, MBNL2, MCAM, MCC, MCPH1, MCTP1, MCU, MDK, MDM2, MECOM, MED13L, MEF2C, MEIS2, MEOX2, METTL15, MGAT4A, MGLL, MGST1, MGST2, MID1, MKI67, MMP1, MMP16, MMP2, MMRN1, MRNIP, MRPL27, MRTFB, MSR1, MT1E, MT2A, MTUS1, MYL12B, MYO1B, MYO1D, MYO1E, MYO5C, MYRIP, MZT1, N4BP3, NALF1, NAMPT, NAV1, NAV2, NAV3, NBEA, NBEAL1, NCAM2, NCEH1, NCOA1, NCOA7, NDC80, NEDD9, NEGR1, NEK10, NEK6, NF1, NFAT5, NFATC2, NFE2L3, NFIA, NFIB, NFKB1, NFKBIA, NFKBIZ, NHSL1, NID2, NINJ1, NLGN1, NLGN4Y, NLK, NME1, NMT2, NOPCHAP1, NOX4, NQO1, NR4A1, NRCAM, NRG1, NRG3, NRIP3, NRP1, NUF2, NUMB, NUP210L, NUP98, NUSAP1, OCIAD2, OSBP2, OSBPL10, P4HA1, PALD1, PAM, PAN3, PARD3, PARD3B, PBK, PCCA, PCDH17, PCDH7, PCDH9, PCED1B, PCLAF, PCMT1, PCNA, PDE3A, PDE4B, PDE4C, PDE4D, PDE7B, PEAK1, PECAM1, PELI2, PGF, PHACTR1, PHB1, PHLDA3, PIAS1, PIBF1, PICALM, PILRA, PKM, PKP4, PLAU, PLCB1, PLCB4, PLCL1, PLD1, PLEKHA6, PLEKHG1, PLEKHG2, PLK1, PLK2, PLK3, PLOD2, PLSCR2, PLSCR4, PLXND1, PMAIP1, POLG2, PPM1F, PPP1R10, PPP1R16B, PPP2CB, PPP3CA, PPP6R3, PRC1, PRCP, PRDX1, PREX2, PRICKLE1, PRKCE, PRKCG, PRKCH, PRKG1, PRNP, PRR11, PRSS23, PRSS3, PSD3, PSMB6, PSMD2, PSMD8, PSTPIP2, PTBP2, PTCHD4, PTGR1, PTGS2, PTK2, PTP4A1, PTPN1, PTPN4, PTPRB, PTPRE, PTPRG, PTPRK, PTPRM, PTTG1, PTX3, PXDN, QKI, RABGAP1L, RAC2, RAD51B, RAI14, RALGAPA1, RALGAPA2, RAPGEF2, RAPGEF5, RAPH1, RASGRP3, RASSF2, RBM6, RBMS3, RCAN1, RCC1, REL, RERE, RESF1, REV3L, RFTN2, RFX2, RFX3, RGCC, RGL1, RGS5, RHOB, RHOJ, RIN2, RIOK3, RND3, RNF145, RNF19A, ROBO1, RORA, RPGR, RPL39L, RPS6KA2, RRAD, RRM1, RRM2, RRM2B, RUNX1T1, S100A11, SAMD12, SAMD4A, SARS1, SASH1, SAT1, SBF2, SCAPER, SCD5, SCMH1, SEC22A, SEC24D, SELE, SEMA3A, SEMA4A, SEMA6D, SERPINE1, SESN3, SETX, SGIP1, SGK1, SH3BGRL3, SH3BP5, SH3D19, SH3PXD2B, SH3RF1, SH3RF3, SIK2, SIK3, SKP1, SLC12A2, SLC20A2, SLC4A7, SLC6A6, SLC7A11, SLC7A2, SLIT2, SMAD1, SMC4, SMG6, SMURF2, SMYD3, SNAPC1, SNED1, SNRK, SOX18, SPDYA, SPIDR, SPOCK1, SPRY1, SPTBN1, SRA1, SRGN, SSBP2, SSH1, SSH2, ST3GAL3, ST3GAL6, ST6GAL1, ST6GALNAC3, STAG1, STARD13, STAU2, STC1, STK17A, STK3, STMN1, STOM, STXBP5, SULF2, SVIL, SYNE2, SYT1, TAF1, TALDO1, TANC1, TANC2, TANK, TBC1D2, TBC1D22A, TBC1D5, TBCK, TBL1X, TCF12, TCF4, TCF7L2, TCIM, TEAD1, TESK2, TFDP2, TFEC, TGFBR2, TGFBR3, THSD7A, TIGAR, TK1, TLE4, TM4SF18, TMBIM1, TMCC1, TMEM135, TMEM14B, TNFRSF10B, TNFRSF12A, TNFSF10, TNFSF4, TOP2A, TOX, TP53I11, TP53I3, TPST1, TPX2, TRAPPC9, TRIAP1, TRIM69, TRIO, TRNAU1AP, TSC22D2, TSPAN18, TTC17, TTC23L, TTC28, TTLL5, TUBA1B, TUBB4B, TULP2, TXN, TXNIP, TXNRD1, TXNRD2, TYMS, UBALD2, UBE2C, UBE2E2, UBE2S, UBE2T, UBR1, UCHL1, UGDH, USP31, USP32, USP34, USP9X, UTRN, UTY, UVRAG, VPS13B, VPS13D, VTI1A, VWF, WDFY3, WDR27, WDR37, WNT2B, WSB1, WSCD1, WWOX, WWTR1, XPC, XPR1, XRN1, XXYLT1, ZBTB20, ZBTB38, ZCCHC7, ZDHHC14, ZEB1, ZFAND3, ZFP36, ZFPM2, ZMYM4, ZNF438, ZNF521, ZNF608, ZNF609, ZNF638, ZSWIM4, ZSWIM6

Column: 41467_2023_44427_MOESM5_ESM.xlsx-Figure_3E-Unnamed_1; 41467_2023_44427_MOESM5_ESM.xlsx-Figure_3E-Unnamed_4
Caption: Source data
Genes (14): ALDOA, CCNA1, CCNB1, CDK1, CDK2, COL4A1, COL4A2, ENO1, FLT1, FLT4, ITGA6, ITGB1, KDR, PKM

Column: 41467_2023_44427_MOESM5_ESM.xlsx-Figure_4D-Figure_4D
Caption: Source data
Genes (47): ACTB, ADAM17, ALDOA, ATG7, CCNA1, CCNB1, CCND1, CDK1, CDK2, COL4A1, COL4A2, COL9A3, CTSB, DLL4, DRAM1, ENO1, FLT1, FLT4, FOXO1, ITGA6, ITGB1, JAG1, KDR, LAMA5, LAMB2, LAMP1, LIMK2, NOTCH1, NOTCH4, NRP1, NRP2, PFKP, PGAM1, PGK1, PIK3C3, PIK3R4, PKM, PRKAA1, PSEN1, PSEN2, PTK2, RAB33B, RAB7A, RB1CC1, SPHK1, SQSTM1, STK36

Column: 41467_2023_44427_MOESM5_ESM.xlsx-Supplementary_Figure_4D-Supplementary_Figure_4D
Caption: Source data
Genes (47): ADAM17, AKT3, ALDOA, AMBRA1, ATG10, ATG7, CCNA1, CCND1, CCNE1, CDK4, CDK7, COL4A1, COL4A2, COL9A3, CTSB, DIAPH2, DLL4, ENO1, FLT1, FLT4, FOXO1, GABARAPL1, HRAS, ITGA6, ITGB1, JAG1, KDR, LAMA5, LAMB2, LAMP1, LIMK2, MYH9, NOTCH1, NOTCH4, NRP1, PDGFD, PFKP, PGAM1, PGK1, PIK3C3, PKM, PSEN1, RAB7A, RRAS, SIRT1, SPHK1, SQSTM1

Column: 41467_2023_44427_MOESM5_ESM.xlsx-Supplementary_Figure_5A-Supplementary_Figure_5A
Caption: Source data
Genes (7): ADM, ANGPT2, CD34, CLDN5, LXN, PLXND1, UNC5B

Column: 41467_2023_44427_MOESM5_ESM.xlsx-Supplementary_Figure_5B-Supplementary_Figure_5B
Caption: Source data
Genes (7): BCL2L1, HMGB1, HRAS, PPP2CB, RRAS, RRAS2, UBC

Column: 41467_2023_44427_MOESM5_ESM.xlsx-Supplementary_Figure_5C-Supplementary_Figure_5C
Caption: Source data
Genes (14): AKT3, AMBRA1, ATG10, CD46, CFLAR, DAPK1, FOXO3, GABARAP, HIF1A, IGF1R, MAPK8, TANK, UVRAG, VMP1

Column: 41467_2023_44427_MOESM5_ESM.xlsx-Supplementary_Figure_6C-D-Supplementary_Figure_6C-D
Caption: Source data
Genes (33): AKT3, ALDOA, AMBRA1, ATG7, BCL2L1, CCNB1, CD46, CDK1, CDK2, CDK4, CDK6, COL18A1, COL4A1, COL4A2, CTSB, ENO1, ITGA2, ITGA8, LAMA4, LAMB1, LIMK2, PFKM, PGAM1, PGK1, PKM, PRKAA1, PTK2, RAB7A, RB1CC1, ROCK2, SPHK1, SQSTM1, STK36

Column: 41467_2023_44427_MOESM3_ESM.xlsx-Data_1A-Supplementary_Data_1A_The_1_301_genes_included_in_the_P1-4
Caption: middle (P2), and leading (P3-4) positions of the elongating sprouts (Fig. 4B; Supplementary Data **1A**)  Supplementary Data 1
Genes (1273): AAK1, ABCC1, ABL1, ABL2, ABLIM1, ACBD3, ACBD6, ACKR3, ACSL4, ACTA2, ACTB, ACTG1, ACTN1, ACTN4, ACTR2, ACTR3, ACVR2B, ACVRL1, ADAM10, ADAM17, ADAM23, ADAMTS1, ADAMTS18, ADAMTS6, ADAMTS9, ADAMTSL1, ADD3, ADGRF5, ADGRG6, ADGRL4, ADIRF, ADK, ADM, ADRM1, AEBP2, AFAP1L1, AFDN, AFF1, AGAP1, AGO3, AHNAK, AHNAK2, AKAP12, AKAP13, AKR1B1, AKR1C1, AKT3, ALDOA, AMBRA1, ANGPT2, ANGPTL2, ANKRD1, ANKRD28, ANKRD50, ANKS1A, ANO2, ANO6, ANXA1, ANXA2, ANXA5, AOPEP, AP2B1, AP2M1, AP2S1, AP3B1, APBB2, APP, AQP1, ARB2A, ARF4, ARGLU1, ARHGAP18, ARHGAP22, ARHGAP24, ARHGAP26, ARHGAP29, ARHGAP31, ARHGDIB, ARHGEF12, ARHGEF7, ARID1B, ARID2, ARID4B, ARIH1, ARL15, ARL4A, ARL6IP5, ARPC2, ARPC3, ARPC5, ARSJ, ASXL1, ATF3, ATF6, ATG10, ATG7, ATOSA, ATOX1, ATP11A, ATP13A3, ATP1B1, ATP1B3, ATP2B1, ATP5F1B, ATP5F1E, ATP5IF1, ATP5MC1, ATP5MC3, ATP5MF, ATP5PF, ATP6V0B, ATP6V0D1, ATP6V0E1, ATP6V1D, ATP6V1E1, ATP6V1F, ATP6V1G1, ATP8B1, ATRX, ATXN1, AURKAIP1, AXL, B2M, B4GALT5, BABAM2, BACE2, BANF1, BASP1, BAX, BAZ2B, BBC3, BBLN, BBX, BCAS3, BCL2, BCL2L1, BDP1, BEX3, BGN, BICD1, BIRC6, BLOC1S2, BLVRB, BMERB1, BMP2, BMP6, BMPR2, BMX, BNC2, BPTF, BRAF, BST2, BTBD10, BTBD9, BTF3, BUD31, C1QBP, C1orf54, C2CD4B, CAB39, CADPS2, CALCRL, CALD1, CALM2, CALR, CAMK2D, CAMTA1, CAP1, CAPN2, CARD16, CAV1, CAVIN1, CAVIN2, CBL, CBLB, CCDC51, CCDC85B, CCDC90B, CCL2, CCN1, CCN2, CCNA1, CCNB1, CCND1, CCNY, CCSER1, CCT3, CCT5, CCT8, CD109, CD34, CD44, CD46, CD55, CD59, CD63, CD81, CD9, CD93, CDC14A, CDC42BPA, CDC42EP3, CDC42EP5, CDC42SE2, CDH13, CDH2, CDH5, CDK1, CDK17, CDK2, CDK6, CDKAL1, CDKN1A, CDKN2A, CDKN2B, CEBPD, CEP112, CEP170, CERT1, CFAP54, CFL1, CFLAR, CHCHD2, CHD2, CHD7, CHKA, CIAO2B, CISD1, CITED2, CKAP4, CKS1B, CLDN11, CLDN14, CLDN5, CLEC14A, CLIC1, CLIC4, CLIP1, CLTA, CLTC, CLU, CMBL, CMIP, CNBP, CNKSR3, CNST, CNTNAP3B, COA6, COL18A1, COL4A1, COL4A2, COL8A1, COL9A3, COLEC12, COMMD10, COP1, COPS6, CORO1C, COX17, COX5B, COX6A1, COX7A2, COX7B, COX8A, COXFA4, CPEB4, CREB1, CREB3L2, CREB5, CRTC2, CRY1, CSF2, CSGALNACT1, CST3, CSTB, CTBP2, CTNNA1, CTNNAL1, CTNNB1, CTSB, CTSC, CTSL, CTTNBP2NL, CUX1, CXCL1, CXCL2, CXCL3, CYC1, CYCS, CYSTM1, CYYR1, DACH1, DAPK1, DAPK2, DCBLD2, DDB2, DDIT3, DDX10, DDX17, DDX21, DDX60L, DENND4A, DENND4C, DENND5A, DEPP1, DGKH, DIAPH2, DIPK2B, DISC1, DKK1, DLG1, DLL4, DNAAF9, DOCK1, DOCK4, DOCK6, DOCK9, DRAM1, DRAP1, DUSP1, DUSP23, DUSP6, DYM, DYNC1H1, DYNLRB1, DYNLT1, DYRK1A, DYSF, EBNA1BP2, ECE1, ECI2, EDF1, EEF1B2, EFHD2, EFNA1, EFNA5, EGFL7, EHBP1, EI24, EIF1, EIF1B, EIF2AK3, EIF3A, EIF4EBP1, EIF4G1, EIF4G3, EIF5A, EIF5B, EIF6, ELF1, ELF2, ELK3, ELL2, ELMO1, ELOC, EMCN, EMP1, EMP3, ENO1, EPAS1, EPB41L4A, EPRS1, EPS8, ERBIN, ERC1, ERG, ERH, ESM1, ESR2, ESYT2, ETS1, ETS2, ETV6, EVA1A, EVA1C, EXOC4, EXOC6, EXOC6B, EZR, FADS1, FAM107B, FAM162A, FAM241A, FAM43A, FAT4, FAU, FBN1, FBN2, FBXL17, FBXL5, FBXL7, FBXO11, FBXO22, FCGRT, FCHSD2, FDXR, FER, FEZ2, FGD4, FHIT, FHL2, FKBP1A, FLI1, FLRT2, FLT1, FLT4, FMNL2, FN1, FNBP1, FNBP1L, FNDC3A, FNDC3B, FOCAD, FOS, FOSB, FOSL1, FOXO1, FOXO3, FOXO4, FOXP1, FRMD4A, FRMD4B, FRYL, FTH1, FTL, FTO, FYN, G3BP1, G6PD, GAB1, GAB2, GABARAP, GABARAPL1, GADD45A, GADD45GIP1, GALNT1, GAPDH, GARS1, GASK1B, GBE1, GCLM, GDF15, GFOD1, GHITM, GIMAP1, GIMAP4, GIMAP8, GLIS3, GLS, GMDS, GMFG, GNAI2, GNAQ, GNG11, GNG12, GNL3, GOLGA4, GPBP1, GPC5, GPHN, GPX1, GPX4, GRB10, GRK5, GRN, GSK3B, GSTM3, GSTO1, GSTP1, GTPBP4, H2AZ1, H3-3B, HAGH, HDAC1, HDAC6, HDAC8, HECW2, HERC1, HERPUD1, HEY1, HHIP, HIF1A, HIF3A, HIP1, HIVEP1, HIVEP2, HLA-A, HLA-B, HLA-C, HLA-E, HMBOX1, HMGA1, HMGA2, HMGB1, HMGN2, HMOX1, HNRNPA2B1, HNRNPA3, HNRNPAB, HNRNPC, HNRNPK, HOMER3, HRAS, HSBP1, HSP90AA1, HSP90B1, HSPA1A, HSPA4, HSPA9, HSPD1, HSPE1, HSPG2, HYAL2, IARS1, ICAM1, ID1, IER3, IFI27, IFITM2, IFITM3, IGF1R, IGFBP2, IGFBP4, IKBKB, IL1RAPL1, IL32, IL33, IL33R, IL6ST, IMMP2L, INHBA, INSR, IPMK, IPO7, IQCJ-SCHIP1, IRF1, ISCU, ITCH, ITFG1, ITGA6, ITGAV, ITGB1, ITM2B, ITPKB, ITPRID2, JAG1, JAK1, JAM3, JMJD1C, JPT1, JUN, JUNB, JUND, JUP, KALRN, KANSL1, KAT6A, KCTD12, KDM2A, KDR, KIF1B, KLF12, KLF6, KLF7, KMT2A, KMT2C, KMT2E, KRT10, LAMA4, LAMA5, LAMB1, LAMB2, LAMC1, LAMP1, LAMTOR5, LARP1, LARS1, LATS2, LCORL, LDB2, LDHA, LDHB, LDLRAD3, LGALS1, LHFPL2, LHFPL6, LIMA1, LIMCH1, LIMK2, LIMS1, LMBR1, LMNA, LMO2, LOX, LOXL2, LPP, LRBA, LRCH1, LRIG3, LRMDA, LRPPRC, LRRC8B, LTBP1, LUZP1, LXN, LYVE1, MACF1, MAGI1, MAGI2, MAML2, MAML3, MAP1B, MAP1LC3A, MAP1LC3B, MAP3K1, MAP4K3, MAPK14, MAPK8, MAPRE2, MARCHF3, MARCKSL1, MARK4, MAST4, MBD5, MBNL1, MBNL2, MCAM, MCFD2, MCTP1, MCU, MDK, MDM2, ME1, MECOM, MED13L, MEF2A, MEF2C, MEIS2, MEOX2, METTL15, MGAT4A, MGLL, MGP, MGST1, MGST2, MGST3, MICOS10, MID1, MIPOL1, MITF, MKLN1, MMP1, MMP16, MMP2, MMRN1, MOSMO, MPDZ, MRPL27, MRPL41, MRPL51, MRPL52, MRPL57, MRTFB, MSN, MSR1, MT1E, MT2A, MTDH, MTPN, MTUS1, MYCBP2, MYH10, MYH9, MYL12A, MYL12B, MYL6, MYO10, MYO1B, MYO1D, MYO1E, MYO6, MYRIP, N4BP2L2, NACA, NALF1, NAMPT, NAP1L4, NAV1, NAV2, NAV3, NBAS, NBEA, NCAM2, NCEH1, NCOA1, NCOA7, NDUFA12, NDUFAB1, NDUFAF3, NDUFAF8, NDUFB3, NDUFB7, NDUFB8, NDUFS5, NDUFS6, NEDD4L, NEDD8, NEDD9, NEGR1, NEK6, NES, NF1, NFAT5, NFATC2, NFIA, NFIB, NFKB1, NFKBIA, NFKBIZ, NHP2, NHSL1, NID1, NINJ1, NIPBL, NKTR, NLGN4Y, NLK, NLRP1, NME1, NMT2, NOP10, NOPCHAP1, NOTCH1, NOTCH4, NOX4, NPDC1, NQO1, NRBP2, NRCAM, NRF1, NRG1, NRG3, NRP1, NRP2, NSMCE2, NTN4, NUAK1, NUCLEOLIN, NUDC, NUMB, NXN, OAZ1, OCIAD2, ODC1, OSBPL10, OSBPL3, OTUD4, PA2G4, PALD1, PALMD, PAM, PAN3, PAPSS2, PARD3, PARD3B, PARK7, PAWR, PCCA, PCDH7, PCDH9, PCLAF, PCM1, PCNA, PDCD5, PDE3A, PDE4B, PDE4D, PDE7B, PDE8A, PDGFB, PDGFD, PDHA1, PDLIM1, PDLIM4, PEAK1, PEBP1, PECAM1, PELI2, PERP, PFDN5, PFDN6, PFKP, PFN1, PGAM1, PGD, PGK1, PHB1, PHF20, PHIP, PHKB, PHLDA2, PHLDA3, PHLDB2, PHPT1, PIBF1, PICALM, PIK3C3, PIK3R4, PIM2, PIM3, PINK1, PIP5K1A, PIR, PJA2, PKIA, PKIG, PKM, PKP4, PLCB1, PLCL1, PLD1, PLEKHG1, PLK2, PLK3, PLOD2, PLP2, PLSCR4, PLXND1, PMAIP1, PNRC1, POLR2H, POLR2L, POMP, PPARA, PPARD, PPARG, PPDPF, PPIA, PPM1F, PPP1R12A, PPP1R13B, PPP1R15A, PPP1R16B, PPP1R2, PPP2CB, PPP2R3A, PPP2R5E, PPP3CA, PPP6R3, PRCP, PRDX1, PRDX6, PRELID1, PREX2, PRICKLE1, PRKAA1, PRKCE, PRKCH, PRKDC, PRKG1, PRNP, PRPF40A, PRSS23, PRXL2A, PSD3, PSEN1, PSEN2, PSMA3, PSMA7, PSMB1, PSMB2, PSMB3, PSMB6, PSMD1, PSMD14, PSMD2, PSMD7, PSMD8, PTBP2, PTCHD4, PTGR1, PTGS2, PTK2, PTMA, PTPN1, PTPN12, PTPRB, PTPRE, PTPRK, PTPRM, PTTG1, PTX3, PUM1, PUM3, PXDN, QKI, RAB11A, RAB13, RAB2A, RAB32, RAB33B, RAB4A, RAB6A, RAB7A, RABGAP1L, RAC2, RACK1, RAD51B, RAI14, RALA, RALGAPA2, RAN, RANBP17, RAP1B, RAPGEF1, RAPGEF2, RAPGEF5, RAPH1, RARA, RASAL2, RASGRP3, RASSF2, RASSF3, RB1CC1, RBM25, RBM6, RCAN1, RDX, REEP3, REEP5, REL, RER1, RERE, RESF1, REV3L, REXO2, RFK, RFX3, RGCC, RGL1, RGS5, RHOB, RHOC, RHOJ, RICTOR, RIN2, RIOK3, RNASE1, RND3, RNF145, RNF19A, RNF2, RNH1, ROBO1, ROBO4, ROCK2, RORA, RPGR, RPL10, RPL11, RPL12, RPL13, RPL18, RPL18A, RPL19, RPL21, RPL22L1, RPL26, RPL28, RPL29, RPL3, RPL30, RPL31, RPL32, RPL34, RPL35A, RPL36, RPL37, RPL39, RPL41, RPL5, RPL6, RPL7A, RPL8, RPLP0, RPLP1, RPS12, RPS13, RPS14, RPS15, RPS15A, RPS18, RPS24, RPS27, RPS27L, RPS28, RPS3, RPS3A, RPS4X, RPS5, RPS6KA2, RPS6KA3, RPS6KA5, RPS7, RPS8, RPSA, RRAD, RRAS, RRAS2, RRBP1, RRM2B, RTN4, RUNX1T1, S100A10, S100A11, S100A6, SAP18, SARS1, SASH1, SAT1, SBF2, SCAPER, SCMH1, SDCBP, SEC14L1, SEC23A, SEC61G, SELE, SELENOW, SEMA6D, SERF2, SERPINE1, SESN3, SETD5, SETX, SF3B2, SF3B6, SGIP1, SGK1, SH3BGRL3, SH3BP5, SH3D19, SH3PXD2B, SHROOM4, SIK2, SIK3, SIRT1, SIRT4, SKAP1, SKP1, SLC12A2, SLC20A2, SLC25A5, SLC38A2, SLC3A2, SLC4A7, SLC7A1, SLIRP, SLIT2, SLK, SMAD1, SMC5, SMCHD1, SMURF1, SNAPC1, SNED1, SNRK, SNRPB, SNRPD1, SNRPG, SNTB2, SNU13, SNX2, SNX9, SOD1, SOS1, SOX18, SOX4, SP100, SPARC, SPATS2, SPCS1, SPHK1, SPIDR, SPOCK1, SPRY1, SPTBN1, SQSTM1, SRA1, SREBF2, SRGAP2, SRGN, SRI, SRP14, SRPK2, SRSF11, SRSF7, SSB, SSBP1, SSH1, SSH2, SSR3, SSR4, ST3GAL6, ST6GAL1, ST6GALNAC3, STAG1, STAT3, STC1, STK17A, STK3, STK36, STK38, STMN1, STOM, STOML2, SULF2, SUPT16H, SVIL, SVIP, SYNCRIP, SYNE2, SYT1, TACC1, TALDO1, TANC1, TANC2, TANK, TAOK1, TAOK3, TBC1D4, TBC1D5, TBC1D9, TBL1XR1, TCERG1, TCF12, TCF4, TCF7L2, TCIM, TEAD1, TECPR1, TERF2IP, TFEB, TFEC, TFPI, TFPI2, TGFBR2, TGFBR3, THBS1, THSD4, THSD7A, TIE1, TJP1, TKT, TLE4, TLN1, TM4SF1, TM4SF18, TMA7, TMBIM6, TMCC1, TMCC3, TMEM14B, TMEM14C, TMEM165, TMEM181, TMEM59, TMSB10, TMSB4X, TNFAIP3, TNFRSF10B, TNFRSF12A, TNFSF10, TNFSF4, TNKS, TNRC6B, TP53, TP53I3, TPI1, TPM4, TPT1, TRAK1, TRAPPC1, TRAPPC9, TRIAP1, TRIP12, TRIP6, TSC22D1, TSPAN18, TSPAN5, TSPO, TTC28, TTLL5, TUBA1A, TUBA1B, TUBA1C, TUBB6, TUFM, TXN, TXNDC17, TXNIP, TXNRD1, TXNRD2, TYMS, U2AF1, UACA, UAP1, UBB, UBC, UBE2E1, UBE2E2, UBE2H, UBE2K, UBE2M, UBL5, UCHL1, UFD1, UGCG, UGDH, UNC5B, UQCR10, UQCRH, UQCRQ, USP11, USP14, USP31, USP34, UTRN, UTY, UVRAG, VAMP5, VAT1, VDAC1, VDAC2, VGLL4, VIM, VMP1, VPS13B, VPS13C, VTI1A, VWF, WAC, WASF2, WBP2, WDR1, WDR43, WNT2B, WSB1, WSCD1, WTAP, WWOX, WWTR1, XBP1, XPC, YBX3, YES1, YWHAB, YWHAQ, YWHAZ, ZBTB20, ZBTB38, ZC3H12C, ZCCHC7, ZEB1, ZFAND3, ZFP36, ZFP36L2, ZFPM2, ZMYM2, ZNF521, ZNF609, ZNF638, ZNRD2
